Paper: PMC7703392
Source: Rummagene, which extracts columns of genes from supplementary tables. Genes are given as human symbols even where the study used another organism, and not in the table's order.

Column: peerj-08-10433-s001.xlsx-GSE17025-Gene_symbol
Caption: All the differentially expressed genes in GSE17025 obtained under the conditions set in this study  Click here for additional data file
Genes (839): ABCA8, ABRACL, ABRAXAS1, ACACA, ACADSB, ACAP2, ACLY, ACTR2, ACTR3, ACVR2A, ADAM33, ADAM9, ADGRD1, ADHFE1, ADM, AGBL3, AGO1, AGO2, AGPS, AIFM2, AKIRIN1, AKT1, ALG9, ALKBH8, AMOTL2, AMT, ANGPTL1, ANKRA2, ANKRD22, ANKRD49, ANLN, ANO4, ANXA2, AP2S1, APEX2, APH1B, APPBP2, AREL1, ARF3, ARGLU1, ARHGAP20, ARID4A, ARMCX1, ARMCX4, ARPC1B, ARPC2, ARPC3, ARPC5L, ASMTL, ASPM, ATF2, ATF3, ATG5, ATOH8, ATP2A2, ATP6V1D, ATP7A, ATP8A2, ATP8B3, AZI2, BAIAP2L1, BAX, BBS10, BBS7, BBS9, BCHE, BCL2L11, BCLAF1, BDH2, BEX1, BICRAL, BIRC5, BIVM, BKGD, BLTP1, BPTF, BRWD1, BTBD8, BUB1, C11orf58, C1orf21, C2orf68, C3orf38, C8orf82, CAMSAP2, CANX, CASP6, CASP9, CAST, CBX3, CBX7, CCBE1, CCDC50, CCN1, CCN2, CCNB2, CCNJ, CCNYL1, CD164, CD44, CD46, CDC20, CDC25A, CDC25B, CDC6, CDCA2, CDCA3, CDCA8, CDK16, CDO1, CEBPG, CECR2, CELF5, CELF6, CENPF, CEP55, CEP68, CFAP410, CFL1, CGRRF1, CHD2, CHD4, CHD9, CIRBP, CLCC1, CLDN8, CLIC4, CLINT1, CLK4, CLN5, CNRIP1, COA5, COL14A1, COL27A1, COL3A1, COL4A1, COL6A6, COPA, CORO1C, CORO2A, CPEB1, CPED1, CPSF2, CRBN, CREBRF, CREBZF, CRYZL1, CSNK1D, CSNK1G3, CTDSPL2, CTSF, CUL3, CUTC, CWF19L2, CXCL12, CYB561D2, CYBB, CYBRD1, CYP1B1, DAGLB, DBNDD1, DCAF7, DCHS1, DCN, DDX3X, DDX46, DEFB124, DERL1, DFFA, DFFB, DGKE, DHFR, DLGAP5, DMAC1, DNAJB11, DNAJB4, DNAJC11, DNAJC27, DNAJC5, DOP1B, DORIP1, DPY19L4, DSP, DTL, DTWD1, DUSP1, DUSP2, DVL2, DYNC2LI1, DYNLT2, E2F2, E2F3, E2F7, ECHDC1, ECM2, ECPAS, EEF1AKMT2, EFEMP2, EFHD2, EFS, EGLN1, EGR1, EIF1AX, EIF3M, EIF4G1, EIF4G3, EIF5B, ELF5, EMILIN3, ENAH, ENC1, ENO1, ENTPD7, EPC1, EPOR, EPPK1, ERBIN, ERI2, ERO1A, ESD, ESM1, ETS1, ETV6, EWSR1, EXD2, EXOSC8, EZH1, EZR, F11R, FAM110A, FAM13C, FAM162B, FAM169A, FAM222B, FAM228B, FAM3A, FAM76B, FBXL16, FBXL18, FBXL3, FBXL4, FBXO9, FGD6, FHL1, FKTN, FLRT1, FLT1, FNDC5, FOS, FOSB, FOXL2, FOXM1, FUBP1, FUT9, FXR1, FXYD1, G2E3, G3BP1, GADD45B, GALNT2, GALT, GAPDH, GARNL3, GAS2L3, GAS6, GAS7, GATAD1, GDAP1, GDF7, GFPT1, GFUS, GGCT, GLIS1, GLT8D2, GLUL, GMDS, GNB1, GNG7, GOLGA3, GOPC, GPALPP1, GPANK1, GPAT4, GPI, GPRASP1, GPSM2, GSK3B, GSS, GSTM3, GSTM5, GTF2H1, GTSE1, H2AC17, HACE1, HACL2, HAPLN1, HCFC2, HEATR3, HECTD2, HERPUD2, HES6, HEXIM2, HEY2, HILPDA, HK2, HLCS, HLF, HM13, HNMT, HNRNPA0, HNRNPA3, HNRNPAB, HNRNPDL, HNRNPU, HSPA4, HSPA9, HSPH1, HYOU1, ICE2, ID2, ID3, ID4, IDE, IDH2, IDS, IFT20, IFT25, IKZF5, IL11RA, IL13RA1, IL21R, ING5, ISG15, ITCH, ITM2A, JAZF1, JPT1, JUN, JUNB, KANSL1L, KANSL2, KAT2A, KAT6B, KATNBL1, KCNH8, KCNIP4, KCTD10, KDM6A, KDSR, KIAA1210, KIAA1217, KIF11, KIF14, KIF15, KIF20A, KIF23, KIF26A, KIF4A, KLHDC1, KLHDC2, KNL1, KPNA2, KPNA5, KPNB1, KRABD1, KRIT1, KRT8, L3MBTL1, LARP4B, LAYN, LEPROT, LETMD1, LIN7B, LIPG, LMNA, LMOD1, LOXL4, LPCAT1, LRCH3, LRFN5, LRRK2, LRRN4CL, LTBP4, LYRM9, MACROH2A1, MAGED2, MAGEH1, MAGEL2, MAGI2, MALL, MAMDC2, MAN2B1, MAP3K1, MAP4, MAP4K4, MAP7, MAPK13, MAPRE1, MARCKS, MASP1, MAT2A, MBD1, MCM4, MCOLN3, MED23, MED30, MELK, METAP1D, METTL14, METTL25, METTL3, METTL8, MFAP4, MFF, MFSD8, MGAT4B, MIA3, MICAL2, MICU3, MIF, MIGA1, MINDY2, MITF, MKI67, MKLN1, MMUT, MND1, MOB3B, MPHOSPH8, MPZL1, MREG, MTCH2, MTERF2, MTERF4, MTHFD2, MTX2, MUTYH, MXRA8, MYNN, MYO15B, MYO1B, MYO9A, N4BP2L1, N4BP2L2, NAA15, NAALAD2, NACA, NADK, NADK2, NAP1L3, NAV1, NAV2, NCAPG, NCBP2, NCOA3, NDC80, NDN, NDNF, NECTIN4, NEDD4L, NEK2, NEURL1B, NFATC4, NFYB, NIN, NIPBL, NIT1, NMT2, NNT, NOL8, NPHP3, NQO1, NR2F2, NR3C1, NR3C2, NR4A1, NSD2, NT5E, NTN4, NTN5, NUDT11, NUDT6, NUP50, OAS1, OGFOD1, OGN, OGT, OLFM1, OSR2, OTUD1, OXR1, P2RY1, P2RY14, P4HB, PAFAH1B1, PAK3, PAN2, PAPPA, PATL1, PAX2, PBK, PCCB, PCDH10, PCDHB15, PCED1A, PCF11, PCGF5, PCLAF, PCM1, PCNP, PDE7A, PDGFD, PDIA3, PDIA4, PDK3, PDS5A, PDS5B, PEG3, PEX3, PFKP, PGAP1, PGAP3, PHACTR2, PHKB, PHLDA2, PHTF1, PIAS1, PIAS2, PID1, PIGV, PIK3C3, PIK3R3, PKIB, PKN2, PLA2G6, PLAGL1, PLAUR, PLEKHH2, PLOD2, PLSCR4, PNISR, PNP, POC1A, POLI, POLR3H, PPIB, PPIF, PPM1M, PPME1, PRDM5, PRICKLE1, PRKAR1A, PRKD1, PRMT2, PRNP, PROSER1, PRR11, PRR14L, PSENEN, PSMC2, PSMD11, PSMF1, PTBP3, PTPRF, PTTG1, R3HDM4, RAB10, RAB27A, RAB33B, RAD52, RAD54L, RADX, RALY, RANBP9, RANGAP1, RASGRP3, RBBP6, RBIS, RBL2, RBP7, RC3H2, RCBTB2, RCC2, RDH10, RECK, RFNG, RGS20, RIOK2, RIT1, RLIG1, RNASEH1, RNASEH2C, RNF170, RNFT2, ROBO3, RORB, RPL15, RRM2, RTCA, RUFY2, S100A11, SACK1D, SAR1A, SARNP, SBK1, SCAF4, SCAI, SCD, SCRN2, SDC1, SDR39U1, SEC22A, SEC62, SEC63, SEL1L3, SELENOH, SELENOI, SENP6, SEPSECS, SERP2, SF3B1, SFN, SFPQ, SFRP4, SFXN2, SFXN3, SGO2, SGPP2, SH3GLB1, SHC2, SHCBP1, SHPRH, SIDT2, SIK1, SKA2, SKA3, SLC24A3, SLC25A27, SLC38A1, SLC52A2, SLC6A2, SLC7A6, SMAD4, SMAD5, SMAD9, SMAP2, SMARCA4, SMC4, SMIM11, SNED1, SNX21, SNX4, SOCS2, SOCS5, SORT1, SOX15, SOX4, SP4, SPAG9, SPC24, SPC25, SPICE1, SPP1, SPSB3, SRGAP1, SRPX, SRRM4, SRSF11, SRSF5, SRSF6, SRSF7, SSB, SSBP2, SSPN, ST14, ST3GAL5, ST8SIA1, STAG1, STAM2, STAT1, STAT3, STAT5B, STK4, STMN3, STRN3, STX16, STX6, SULF1, SURF4, SYAP1, SYNCRIP, SYNDIG1, SYNPO2, TACC3, TBC1D15, TBC1D32, TBP, TBX3, TCEAL7, TDO2, TES, THBS1, THUMPD1, TIAL1, TIGAR, TIMELESS, TIPRL, TLCD2, TLCD5, TLE4, TM2D1, TM9SF3, TMC5, TMEM132B, TMEM132C, TMEM165, TMEM200B, TMEM216, TMEM243, TMEM245, TMEM42, TMEM53, TMEM80, TMF1, TMUB2, TNFSF10, TNKS2, TNPO1, TOMM34, TOP2A, TOR1A, TP53BP2, TPM3, TPR, TPST1, TPX2, TRAM1, TRAPPC13, TRH, TRIM45, TRIP11, TRMT13, TRO, TRPC1, TSC22D1, TSHZ3, TSPAN17, TSPAN4, TSPYL5, TTC17, TTC31, TTC33, TTL, TUB, TUBB3, TUBB4B, TUBD1, TUBE1, TUBGCP3, U2SURP, UBA1, UBA5, UBASH3B, UBE2C, UBE2F, UBE2H, UBXN4, UGGT1, UHMK1, UHRF1, UNC13C, UQCC1, UQCC6, UROD, USP25, USP3, USP30, USP51, USP7, VAPB, VAV3, VCP, VDAC1, VDR, VILL, VPS13B, VPS36, VPS53, VSIG2, VXN, WAPL, WARS1, WBP4, WDR17, WDR27, WNK1, WNT4, WWTR1, XPNPEP1, YAE1, YBX1, YKT6, YTHDC1, YTHDF2, YWHAH, YWHAZ, ZBED8, ZBTB26, ZC2HC1A, ZCCHC7, ZFP36, ZFP36L2, ZFPM2, ZMAT1, ZMYM2, ZMYM5, ZNF14, ZNF207, ZNF25, ZNF302, ZNF311, ZNF334, ZNF33B, ZNF34, ZNF45, ZNF529, ZNF548, ZNF550, ZNF564, ZNF571, ZNF599, ZNF658, ZNF662, ZNF706, ZNF709, ZNF791, ZNF837, ZSCAN26, ZWILCH
